Gene lists read by software from the paper's tables and supplementary files (Rummagene). Names were converted to human gene symbols, whatever the organism studied; row order is not kept.

Genes (30): MSH2, RAD51C, WT1, MSH6, RAD51D, NF1, BRCA1, ATM, SMAD4, EGFR, SMARCA4, CDH1, TSC2, STK11, PTEN, PALB2, TSC1, VHL, BRIP1, BRCA2, TP53, RET, BAP1, MLH1, CDK4, NF2, APC, MEN1, CDKN2A, CHEK2
Column: v1.xml-TABLE_1-Gene

Paper: PMC6738953
